Paper: PMC8887615
Gene lists read by software from the paper's tables and supplementary files (Rummagene). Names were converted to human gene symbols, whatever the organism studied; row order is not kept.

Column: ijgm-15-2137.nxml--DEG
Caption: (Figure 1A and B). The top 10 upregulated and downregulated DEGs are listed in **Table 1**  Top 10 Upregulated and Downregulated Differentially Expressed GenesCALML6PDK4ABRAPVALBIL32MYH1OTUD1APODLMOD1CYR61ALDH6A1CIARTPTGR2LRP1BLOC100134445GCLMENPP5TECRLRCAN2LDHB
Genes (19): PDK4, IL32, LMOD1, APOD, LDHB, CALML6, LRP1B, PVALB, GCLM, MYH1, PTGR2, TECRL, CIART, RCAN2, OTUD1, CCN1, ABRA, ENPP5, ALDH6A1
